Paper: PMC12861113
Gene lists read by software from the paper's tables and supplementary files (Rummagene). Names were converted to human gene symbols, whatever the organism studied; row order is not kept.

Column: CAS-117-297.nxml-TABLE_1-Protein
Genes (14): DHX9 DDX39B DDX1 DHX38 DDX41 DDX3X DDX5 DDX47 DDX21 DDX23 DHX30 DDX18 DDX17 DDX19B
